Gene lists read by software from the paper's tables and supplementary files (Rummagene). Names were converted to human gene symbols, whatever the organism studied; row order is not kept.

Genes (41): NOS2, HLA-DPB1, CD163, CD8A, CD3E, CEACAM3, IL10, IL13, HLA-DQB1, CSF1R, HAVCR2, ITGAM, CD8B, STAT5A, ITGAX, IRF5, STIM1, HLA-DRA, KIR2DL4, KIR2DL3, LAG3, HLA-DPA1, CD3D, STAT5B, KIR3DL2, FOXP3, KIR2DS4, STAT3, VSIG4, NRP1, CD79A, CD68, GZMB, IFNG, IL21, STAT6, PDCD1, KIR3DL1, STAT4, STAT1, KIR3DL3
Column: main.nxml--Description
Caption: clinical samples on immune infiltration analysis by adjusting for purity in the correlation analysis (**Table 3**)  Correlation analysis between CTH and TILs related gene markersCoreCD8+ T cellCD8BT cell (general)CD3DCD3EB cellCD79AMonocyteCSF1RTAMCD68IL10M1 MacrophageNOS2IRF5M2 MacrophageVSIG4CD163Natural killer cellKIR2DL3KIR2DL4KIR2DS4KIR3DL1KIR3DL2KIR3DL3NeutrophilsITGAMCEACAM3T cell exhaustionGZMBHAVCR2LAG3PDCD1TfhIL21Th1STAT4IFNGSTAT1Th2IL13STAT5ASTAT6Th17STAT3TregFOXP3STAT5BDendritic cellHLA-DPA1HLA-DPB1HLA-DQB1HLA-DRAITGAXNRP1

Paper: PMC10209420
